Source: Rummagene, which extracts columns of genes from supplementary tables. Genes are given as human symbols even where the study used another organism, and not in the table's order.

Genes (19): DDIT3, IL6, TCEAL1, CXCR4, EIF2AK3, ATF6, SLC2A4, MFN1, BAX, FIS1, GAPDH, IL13, FOXO1, PINK1, ERN1, SIRT1, IL10, IARS1, XBP1
Column: 13287_2019_1512_MOESM1_ESM.docx-0-Gene
Caption: RNA quality and quantity were evaluated spectrophotometrically (Epoch, Biotek, Germany). For mRNA expression analysis, **1**  Additional file 1. Sequences of primers used in qRT-PCR

Genes (5): INSR, MFN1, SLC2A4, MFF, DNMT1
Column: 13287_2019_Article_1512.nxml--Protein
Caption: and homogenized in RIPA buffer with protease inhibitor cocktail. Cell lysates were centrifuged for **2**  List of proteins with manufacturers, catalog numbers, and dilution used in western blottingp-γH2AXDNMT1MFN1MFFGLUT-4INSROct 3/4β-Actin

Paper: PMC6942290
